Source: Rummagene, which extracts columns of genes from supplementary tables. Genes are given as human symbols even where the study used another organism, and not in the table's order.

Genes (126): ACY3 ADGRB1 ADRA2C AKAP12 ALDOC AMOT ANKFN1 BRIP1 BUB1B CA2 CABP1 CACNA1A CACNG2 CAMP CCN3 CD300LG CDC25C CDCA3 CDH1 CFAP73 CMTM4 CNIH3 COL13A1 CRPPA CTNND1 CUX2 DEFA4 DIAPH3 DLG3 DLGAP1 DOK7 DTL ENHO EPS8L3 EXO1 FFAR4 FHL2 FNBP1L FOXP2 FRRS1 GLDN GPR39 GTF2IRD1 H1-5 H2AC14 H3C11 H3C2 H3C3 H3C7 H3C8 H4C4 H4C6 HCRTR2 HGD IDO2 IL22RA2 IQGAP3 ITGB1BP2 KCNH3 KCNH8 KCNJ12 KCTD19 KIF14 KIF15 KIF18B KIF23 KRT8 LAMP3 LINGO4 LOXL3 LRRC36 LTB MACC1 MELK MGAT3 MMP13 MPP3 MYOZ1 NEIL3 NEXMIF NGFR NOD1 NRXN2 NTNG1 OLFM4 OR3A2 PARD3B PGAM2 PGR PIGR PIK3R6 PIP5K1B PLEKHH1 POLQ PPEF1 PPP1R1A PPP2R3A PRDM16 PRIMA1 PRSS22 PSD3 RASAL1 RORC RP1 RYR2 S100A2 S100A3 S100B SCX SFTPD SHISA8 SIGLEC6 SLC16A2 SLC45A3 SMPD3 ST6GALNAC5 SYT2 TMEM132D TMEM97 TNFRSF13C TNFSF18 TSPAN15 TTC29 UNC79 VGLL3 ZNF804A
Column: 41586_2025_8982_MOESM1_ESM.xlsx-Human_tolDC_DEGs_LogFC_3_2-gene

Genes (69): APBA1 ASB2 BIK BTLA CADM1 CCDC74A CCND1 CCSER1 CDH2 CDS1 CECR2 CLCN1 CLCN4 CLEC9A CLNK CPNE3 DBN1 EEIG1 EGLN3 ENO4 ENOX1 ENPP1 ERC2 ERICH5 FAM149A FBXO27 FKBP1B FMNL2 GCSAM GDF7 GNAO1 GPR31 HDAC9 HLA-DOB HTR3A HYDIN IDO1 KCND3 KIF16B LIPH NCKAP5 NYAP2 PDE1C PLEKHG4B PLEKHM3 PNOC PPM1H PPM1J PPP1R3G PPY PTK2 RAB7B RHEX ROR1 RUBCNL SH3RF2 SLC24A4 SNX22 TACSTD2 TENT5B THRB TLR3 TMEM14A TSPAN2 TSPAN6 VAC14 WDFY4 XCR1 ZNF366
Column: 41586_2025_8982_MOESM1_ESM.xlsx-Human_cDC1_DEGs_LogFC_3_2-gene

Genes (154): ABCB5 ABTB3 ADGRD1 AQP3 ARHGAP10 ARSJ B3GALT5 B4GALNT1 BAIAP3 BCAS1 C2CD4D CDC14A CHST9 CLIC5 CNTN5 COL21A1 COL24A1 COL4A3 COL4A4 COX6A2 CPA6 CPNE7 CRACDL CSPG4 CTNND2 CYP24A1 CYP26A1 CYP26C1 CYP2E1 DIPK1C DLG5 DMGDH DMKN DNAH14 DNMT3B DPF3 DPPA4 ELAPOR1 ELAPOR2 ELOVL6 EPGN ESPN FGF20 FSBP FST FSTL4 FUT6 FXYD7 GAPDHS GPC6 GPR12 GPR68 GRAMD1B GRAMD2B GRIA3 GRM7 GUCA1C GUCY2D HORMAD2 HOXA10 HOXA7 HPN HSPA12A IL1RAPL2 IL22 IL23R IL26 IL7R KCNJ3 KCNMB4 KCNQ3 KCNS3 KIT KLRF2 KRT81 KRT86 LARGE1 LIF LINGO2 LIPC LMNTD1 LNX1 LURAP1L MAG METTL24 MICU3 MORC1 MPV17L MTCL1 MYO18B MYRFL MYRIP NAP1L2 NCR2 NEK10 NEO1 NPPC OPCML PAGE4 PCDH20 PCDH9 PDZD2 PDZK1 PKDCC PLEKHN1 PNMA6A PPP1R9A PRICKLE1 PRL PRR5 PTH2 PTPN13 PTPRD RASSF8 RBM24 RBMS3 RGS9 RORC SAMD12 SCART1 SCN1B SEMA6C SERPINA11 SHANK1 SHD SHROOM3 SLC28A3 SLC44A3 SLC4A10 SMCO2 SNAP91 SORCS1 SPAG1 SPEF2 STAC SYDE2 TLE1 TMC1 TNFRSF18 TNFRSF25 TNFSF11 TOX2 TRMT9B TRPM8 TTLL10 UNC13C UNC5C VLDLR VSTM2L VWC2L WDR72 WDR86 ZFYVE9 ZNF385C
Column: 41586_2025_8982_MOESM1_ESM.xlsx-Human_ILC3_DEGs_LogFC_3_2-gene

Paper: PMC12176658
